Paper: PMC6779830
Gene lists read by software from the paper's tables and supplementary files (Rummagene). Names were converted to human gene symbols, whatever the organism studied; row order is not kept.

Column: fgene-10-00906.nxml--GBM
Caption: TCGA/SUN brain/Murat brain database, of which 43 were upregulated and 25 were downregulated ( **Table 1**)  Differentially expressed transcription factors (TFs)Cluster CHIF1AMEF2AMEOX2PDLIM5PRRX1RELARUNX1SHOX2SMAD1SNAI2SNAPC1TBX2TGFB1I1TGIF1ZNF217
Genes (43): ASCL1, BAZ1A, CBX3, ETV1, EZH2, FOXM1, HEY1, HIF1A, HMGB2, HOXA10, HOXA5, HOXA7, HOXB2, HOXC10, HOXC6, ILF3, LIMA1, MBD2, MEOX2, NSD2, PDLIM5, PRRX1, RARA, RELA, RUNX1, SHOX2, SMAD1, SNAI2, SNAPC1, SOX11, SOX2, SOX4, STON1, TBX2, TCF3, TFAP2A, TGFB1I1, TGIF1, TRIM24, ZFAND6, ZNF207, ZNF217, ZNF22

Column: fgene-10-00906.nxml--Representative_genes
Genes (25): ARNT2, BCL11A, CBX6, CBX7, CHD5, FEZF2, HIVEP2, HLF, LDB2, LDOC1, LHX2, LMO3, MED14, MEF2A, MEF2C, MYT1L, NFYB, OPTN, PRDM2, PSIP1, RIMS3, RNF41, RUNX1T1, ULK2, ZMYND11

Column: fgene-10-00906.nxml--Unnamed_2
Genes (34): ARNT2, ASCL1, BAZ1A, BCL11A, CBX3, ETV1, EZH2, FOXM1, HEY1, HMGB2, HOXA10, HOXA5, HOXA7, HOXB2, HOXC10, HOXC6, ILF3, LHX2, LIMA1, MBD2, MED14, NFYB, NSD2, PSIP1, RARA, RNF41, SOX11, SOX2, SOX4, TCF3, TFAP2A, TRIM24, ZNF207, ZNF22

Column: fgene-10-00906.nxml--Unnamed_3
Genes (18): CBX6, CBX7, CHD5, FEZF2, HIVEP2, HLF, LDB2, LDOC1, LMO3, MEF2C, MYT1L, OPTN, PRDM2, RIMS3, RUNX1T1, STON1, ULK2, ZMYND11

Column: fgene-10-00906.nxml--Unnamed_4
Genes (15): HIF1A, MEF2A, MEOX2, PDLIM5, PRRX1, RELA, RUNX1, SHOX2, SMAD1, SNAI2, SNAPC1, TBX2, TGFB1I1, TGIF1, ZNF217
